Source: Rummagene, which extracts columns of genes from supplementary tables. Genes are given as human symbols even where the study used another organism, and not in the table's order.

Genes (727): AADACL2, ABHD12B, ABHD5, ABI3, ACOT1, ACOX2, ACSBG1, ACSL1, ACSM6, ADAM19, ADAM8, ADAMTS1, ADAMTS8, ADAMTS9, ADH1C, AGR2, AKR1B10, AKR1B15, ALDH1A1, ALDH3A2, ALOX12, ALOX15, ALOX15B, ALOX5, ALOX5AP, AMY1C, ANGPTL1, ANGPTL4, ANKRD35, ANXA1, ANXA9, APBB1IP, APCDD1, APELA, APOBEC3A, APOBEC3G, APOBR, APOC1, APOL1, AQP5, AQP9, AR, ARG1, ARHGAP15, ARHGAP25, ARHGAP9, ARHGDIB, ARPC1B, ASPRV1, ATP1A2, ATP1B1, ATP6V0A4, AWAT2, AZGP1, BASP1, BATF, BATF2, BATF3, BCHE, BCL3, BEST2, BID, BIN2, BIRC3, BLMH, BMAL2, BPIFC, BTC, C14orf132, C16orf54, C17orf58, C1orf116, C1orf162, C5AR1, CA14, CA2, CA6, CALML5, CAPN14, CAPNS2, CARD18, CCDC146, CCDC71L, CCL13, CCL17, CCL18, CCL19, CCL2, CCL21, CCL23, CCL26, CCL3, CCL5, CCL8, CCN1, CCN5, CCR1, CCR5, CCR7, CD163, CD1B, CD1C, CD1E, CD226, CD27, CD274, CD28, CD300A, CD3D, CD3G, CD40, CD40LG, CD47, CD48, CD5, CD52, CD53, CD6, CD69, CD83, CD8A, CD8B, CD93, CD96, CDH3, CDKN1C, CDSN, CFB, CFP, CGNL1, CH25H, CHADL, CHI3L2, CHP2, CHRM1, CIDEA, CILP, CISH, CLC, CLDN3, CLEC10A, CLEC2A, CLEC3B, CLEC4A, CLEC4G, CNN1, COL1A1, COL3A1, COL4A4, COL6A5, COL6A6, COL7A1, CORO1A, COTL1, CPA4, CPE, CRAT, CRCT1, CREB3L4, CRYM, CSF2, CSF2RA, CST6, CST7, CTLA4, CTNNBIP1, CTSC, CTSF, CTSV, CTSZ, CXCL1, CXCL10, CXCL11, CXCL2, CXCL9, CXCR4, CXCR6, CXorf65, CYBA, CYBB, CYP27B1, CYP4F3, CYP4F8, CYP4Z1, CYRIA, CYRIB, CYTIP, DAPL1, DCANP1, DCD, DCT, DEFB1, DEFB103B, DEFB4A, DENND1C, DGAT2, DGAT2L6, DHCR24, DHCR7, DLG2, DMKN, DNASE1L2, DOCK10, DOK5, DPT, DSC1, DSG1, DSG3, DUOX2, EBI3, ECRG4, EDN2, ELMOD1, ELOVL3, ELOVL4, EMX2, EPHB6, EPHX2, EPN3, EPS8L1, EPSTI1, ERV3-1, EVI2A, EVI2B, EXOC3L4, EXPH5, FA2H, FABP7, FADS1, FADS2, FAM25A, FAM78A, FAR2, FAS, FASLG, FASN, FAXDC2, FCGR2A, FCGR2B, FCGR2C, FCGR3A, FCN1, FCRLA, FDCSP, FERMT3, FGR, FLG, FLG2, FMO1, FMO2, FMO5, FOXC1, FOXI1, FPR1, FPR2, FPR3, FRZB, FUOM, FZD2, GABRE, GAL, GAN, GBP1, GBP3, GBP5, GDF10, GLIPR2, GLIS1, GMFG, GNLY, GP1BB, GPD1, GPIHBP1, GPR171, GPR18, GPR183, GPR4, GPR65, GPR68, GPSM3, GRAMD1C, GRB14, GSTA3, GSTA4, GSTM5, GZMA, GZMB, GZMH, GZMK, HAO2, HAPLN3, HAS3, HCK, HCLS1, HCST, HDAC5, HGD, HLA-DPA1, HLA-DQB1, HLA-DRA, HLA-DRB1, HLA-DRB4, HLA-DRB5, HLF, HMGCS1, HMSD, HOPX, HP, HPR, HS3ST1, HS3ST6, HSD11B2, HTRA1, ICAM1, ICAM2, ICOS, ID4, IDO1, IFI30, IFITM2, IFITM3, IGFL1, IGFL2, IGFL3, IGFLR1, IGSF6, IL10RA, IL13, IL13RA2, IL18, IL18BP, IL18RAP, IL19, IL1B, IL20, IL20RA, IL21R, IL23A, IL27RA, IL2RA, IL2RB, IL2RG, IL3, IL32, IL33R, IL37, IL3RA, IL4, IL4I1, IL6, IL7R, IRF1, IRF4, IRF7, IRF8, IRS2, ISG15, ISG20, ITGA4, ITGAL, ITGAM, ITGAX, ITGBL1, ITK, JAK3, KANK2, KAZALD1, KCNA3, KCNE4, KCNK5, KLHDC7B, KLHL6, KLK11, KLK5, KLRB1, KLRC1, KPLCE, KPRP, KRT1, KRT10, KRT13, KRT15, KRT16, KRT18, KRT19, KRT2, KRT23, KRT31, KRT6A, KRT6C, KRT7, KRT77, KRT78, KRT79, KRT9, KYNU, LAG3, LAMP3, LAMP5, LAPTM5, LCE1B, LCE1C, LCE1E, LCE2A, LCE2B, LCE2C, LCE2D, LCE3A, LCE3B, LCE3D, LCE5A, LCE6A, LCK, LCP1, LCP2, LDHD, LGALS2, LGALS9C, LILRA3, LILRB1, LILRB2, LILRB3, LILRB4, LIPA, LIPM, LPL, LRP8, LRRC25, LST1, LTB, LTF, LY6G6C, LY96, LYN, LYPD1, MBOAT2, MCOLN2, MEI1, MFAP3L, MFAP4, MFNG, MGP, MGST1, MITF, MLANA, MMP1, MMP10, MMP12, MMP3, MMP9, MNDA, MOGAT1, MRC1, MRC2, MS4A4A, MS4A6A, MSMB, MT1B, MT1M, MT2A, MUCL1, MX1, MYH11, MYLK, MYO1G, NABP1, NACC2, NCEH1, NCKAP1L, NDRG4, NFKBIE, NKG7, NLRC4, NMU, NNMT, NR4A3, NRG1, OASL, OGN, OSM, P2RY6, P2RY8, PACSIN1, PADI1, PANX1, PAPSS2, PAQR6, PARP9, PCP4, PCSK1, PDE6A, PDPN, PDZK1, PEBP4, PER1, PGF, PHYHIP, PI15, PI3, PIK3C2G, PIK3CG, PIM2, PIP, PLA2G2A, PLA2G3, PLA2R1, PLAC8, PLAT, PLAU, PLAUR, PLCB2, PLEK, PLEKHA6, PLIN5, PLP1, PLSCR1, PM20D1, PNLIPRP3, PNP, PNPLA3, POU3F1, PPARGC1A, PPP1R3C, PREX1, PRSS53, PRXL2A, PSAPL1, PSCA, PSMB10, PSMB8, PSMB9, PSME2, PSTPIP1, PTCRA, PTGER2, PTGER4, PTGIR, PTGS2, PTN, PTPN7, PTPRC, PTPRCAP, PTPRE, PTPRO, PTX3, PVRIG, PXMP4, RAB26, RAB31, RAC2, RAC3, RARRES1, RASAL3, RASGRP1, RASGRP2, RELB, RELT, RERGL, RGL4, RGS1, RGS16, RGS18, RGS19, RHOH, RNASE6, RNF144B, RNF19B, ROPN1, RORA, RPS4Y1, RPS4Y2, RSAD2, RTP4, S100A12, S100A7, S100A7A, S100A8, S100A9, S1PR4, SAMD9L, SAMSN1, SAPCD1, SASH3, SCEL, SCGB1D1, SCGB1D2, SCGB2A2, SDF2L1, SEC14L6, SECTM1, SEL1L3, SELE, SELL, SELP, SEMA3B, SEMA3D, SERHL2, SERPINA1, SERPINA12, SERPINB1, SERPINB13, SERPINB3, SERPINB4, SERPINB9, SGK2, SH2B3, SH2D1A, SH2D1B, SH2D2A, SIT1, SKAP1, SLA, SLAMF1, SLAMF7, SLAMF8, SLC12A2, SLC16A3, SLC17A9, SLC20A1, SLC2A14, SLC32A1, SLC40A1, SLC46A2, SLC4A7, SLC7A11, SLITRK4, SMO, SMPD3, SNAI3, SNX10, SOCS1, SOCS2, SOCS3, SOD2, SOSTDC1, SP5, SP6, SPI1, SPIB, SPP1, SPTLC3, SRGN, SSC5D, ST6GAL1, ST8SIA4, STAC2, STAT1, STEAP1, STEAP1B, STEAP4, STING1, STK17B, SUSD3, SYNPO, SYNPO2, SYPL2, TACC2, TAP1, TASL, TBC1D10C, TCL1A, TDO2, TFCP2L1, TFEC, TG, TGM2, THEM5, THEMIS, THEMIS2, THRSP, THY1, TIFAB, TIMP1, TIMP3, TIPE2, TLR1, TM7SF2, TMEM213, TMEM63C, TMEM91, TMPRSS4, TMSB10, TMT1A, TNC, TNF, TNFAIP6, TNFRSF11B, TNFRSF12A, TNFRSF4, TNFRSF6B, TNFRSF8, TNFRSF9, TNFSF14, TRAF1, TRAF3IP3, TRAT1, TRIB1, TRIL, TRIM15, TRIM2, TRPV2, TSPAN6, TSPAN8, TTYH1, TUBB3, TUBB6, TUFT1, TYR, UAP1, UBD, UCP2, UGT2A1, UPP1, VAV1, VAV3, VCAM1, VIPR1, VTCN1, WARS1, XCL1, XG, XKRX, ZAP70, ZBED3, ZBTB16, ZG16B, ZNF366
Column: pnas.2009192117.sd01.txt--SYMBOL

Genes (725): AADACL2, ABHD12B, ABHD5, ABI3, ACOT1, ACOX2, ACSBG1, ACSL1, ACSM6, ADAM19, ADAM8, ADAMTS1, ADAMTS8, ADAMTS9, ADH1C, AGR2, AKR1B10, AKR1B15, ALDH1A1, ALDH3A2, ALOX12, ALOX15, ALOX15B, ALOX5, ALOX5AP, AMY1B, AMY1C, ANGPTL1, ANGPTL4, ANKRD35, ANXA1, ANXA9, APBB1IP, APCDD1, APELA, APOBEC3A, APOBEC3G, APOBR, APOC1, APOL1, AQP5, AQP9, AR, ARG1, ARHGAP15, ARHGAP25, ARHGAP9, ARHGDIB, ARPC1B, ASPRV1, ATP1A2, ATP1B1, ATP6V0A4, AWAT2, AZGP1, BASP1, BATF, BATF2, BATF3, BCHE, BCL3, BEST2, BID, BIN2, BIRC3, BLMH, BMAL2, BPIFC, BTC, C14orf132, C16orf54, C17orf58, C1orf116, C1orf162, C5AR1, CA14, CA2, CA6, CALML5, CAPN14, CAPNS2, CARD18, CCDC146, CCDC71L, CCL13, CCL17, CCL18, CCL19, CCL2, CCL21, CCL23, CCL26, CCL3, CCL5, CCL8, CCN1, CCN5, CCR1, CCR5, CCR7, CD163, CD1B, CD1C, CD1E, CD226, CD27, CD274, CD28, CD300A, CD3D, CD3G, CD40, CD40LG, CD47, CD48, CD5, CD52, CD53, CD6, CD69, CD83, CD8A, CD8B, CD93, CD96, CDH3, CDKN1C, CDSN, CFB, CFP, CGNL1, CH25H, CHADL, CHI3L2, CHP2, CHRM1, CIDEA, CILP, CISH, CLC, CLDN3, CLEC10A, CLEC2A, CLEC3B, CLEC4A, CLEC4G, CNN1, COL1A1, COL3A1, COL4A4, COL6A5, COL6A6, COL7A1, CORO1A, COTL1, CPA4, CPE, CRAT, CRCT1, CREB3L4, CRYM, CSF2, CSF2RA, CST6, CST7, CTLA4, CTNNBIP1, CTSC, CTSF, CTSV, CTSZ, CXCL1, CXCL10, CXCL11, CXCL2, CXCL9, CXCR4, CXCR6, CXorf65, CYBA, CYBB, CYP27B1, CYP4F3, CYP4F8, CYP4Z1, CYRIA, CYRIB, CYTIP, DAPL1, DCANP1, DCD, DCT, DEFB1, DEFB103B, DEFB4A, DENND1C, DGAT2, DGAT2L6, DHCR24, DHCR7, DLG2, DMKN, DNASE1L2, DOCK10, DOK5, DPT, DSC1, DSG1, DSG3, DUOX2, EBI3, ECRG4, EDN2, ELMOD1, ELOVL3, ELOVL4, EMX2, EPHB6, EPHX2, EPN3, EPS8L1, EPSTI1, ERV3-1, EVI2A, EVI2B, EXOC3L4, EXPH5, FA2H, FABP7, FADS1, FADS2, FAM25A, FAM78A, FAR2, FAS, FASLG, FASN, FAXDC2, FCGR2A, FCGR2B, FCGR3A, FCN1, FCRLA, FDCSP, FERMT3, FGR, FLG, FLG2, FMO1, FMO2, FMO5, FOXC1, FOXI1, FPR1, FPR2, FPR3, FRZB, FUOM, FZD2, GABRE, GAL, GAN, GBP1, GBP3, GBP5, GDF10, GLIPR2, GLIS1, GMFG, GNLY, GP1BB, GPD1, GPIHBP1, GPR171, GPR18, GPR183, GPR4, GPR65, GPR68, GPSM3, GRAMD1C, GRB14, GSTA3, GSTA4, GSTM5, GZMA, GZMB, GZMH, GZMK, HAO2, HAPLN3, HAS3, HCK, HCLS1, HCST, HDAC5, HGD, HLA-DPA1, HLA-DQB1, HLA-DRA, HLA-DRB1, HLA-DRB5, HLF, HMGCS1, HMSD, HOPX, HP, HPR, HS3ST1, HS3ST6, HSD11B2, HTRA1, ICAM1, ICAM2, ICOS, ID4, IDO1, IFI30, IFITM2, IFITM3, IGFL1, IGFL2, IGFL3, IGFLR1, IGSF6, IL10RA, IL13, IL13RA2, IL18, IL18BP, IL18RAP, IL19, IL1B, IL20, IL20RA, IL21R, IL23A, IL27RA, IL2RA, IL2RB, IL2RG, IL3, IL32, IL33R, IL37, IL3RA, IL4, IL4I1, IL6, IL7R, IRF1, IRF4, IRF7, IRF8, IRS2, ISG15, ISG20, ITGA4, ITGAL, ITGAM, ITGAX, ITGBL1, ITK, JAK3, KANK2, KAZALD1, KCNA3, KCNE4, KCNK5, KLHDC7B, KLHL6, KLK11, KLK5, KLRB1, KLRC1, KPLCE, KPRP, KRT1, KRT10, KRT13, KRT15, KRT16, KRT18, KRT19, KRT2, KRT23, KRT31, KRT6A, KRT6C, KRT7, KRT77, KRT78, KRT79, KRT9, KYNU, LAG3, LAMP3, LAMP5, LAPTM5, LCE1B, LCE1C, LCE1E, LCE2A, LCE2B, LCE2C, LCE2D, LCE3A, LCE3B, LCE3D, LCE5A, LCE6A, LCK, LCP1, LCP2, LDHD, LGALS2, LGALS9C, LILRB1, LILRB2, LILRB3, LILRB4, LIPA, LIPM, LORICRIN, LPL, LRP8, LRRC25, LST1, LTB, LTF, LY6G6C, LY96, LYN, LYPD1, MBOAT2, MCOLN2, MEI1, MFAP3L, MFAP4, MFNG, MGP, MGST1, MITF, MLANA, MMP1, MMP10, MMP12, MMP3, MMP9, MNDA, MOGAT1, MRC1, MRC2, MS4A4A, MS4A6A, MSMB, MT1B, MT1M, MT2A, MUCL1, MX1, MYH11, MYLK, MYO1G, NABP1, NACC2, NCEH1, NCKAP1L, NDRG4, NFKBIE, NKG7, NLRC4, NMU, NNMT, NR4A3, NRG1, OASL, OGN, OSM, P2RY6, P2RY8, PACSIN1, PADI1, PANX1, PAPSS2, PAQR6, PARP9, PCP4, PCSK1, PDE6A, PDPN, PDZK1, PEBP4, PER1, PGF, PHYHIP, PI15, PI3, PIK3C2G, PIK3CG, PIM2, PIP, PLA2G2A, PLA2G3, PLA2R1, PLAC8, PLAT, PLAU, PLAUR, PLCB2, PLEK, PLEKHA6, PLIN5, PLP1, PLSCR1, PM20D1, PNLIPRP3, PNP, PNPLA3, POU3F1, PPARGC1A, PPP1R3C, PREX1, PRSS53, PRXL2A, PSAPL1, PSCA, PSMB10, PSMB8, PSMB9, PSME2, PSTPIP1, PTCRA, PTGER2, PTGER4, PTGIR, PTGS2, PTN, PTPN7, PTPRC, PTPRCAP, PTPRE, PTPRO, PTX3, PVRIG, PXMP4, RAB26, RAB31, RAC2, RAC3, RARRES1, RASAL3, RASGRP1, RASGRP2, RELB, RELT, RERGL, RGL4, RGS1, RGS16, RGS18, RGS19, RHOH, RNASE6, RNF144B, RNF19B, ROPN1, RORA, RPS4Y1, RPS4Y2, RSAD2, RTP4, S100A12, S100A7, S100A7A, S100A8, S100A9, S1PR4, SAMD9L, SAMSN1, SAPCD1, SASH3, SCEL, SCGB1D1, SCGB1D2, SCGB2A2, SDF2L1, SEC14L6, SECTM1, SEL1L3, SELE, SELL, SELP, SEMA3B, SEMA3D, SERHL2, SERPINA1, SERPINA12, SERPINB1, SERPINB13, SERPINB3, SERPINB4, SERPINB9, SGK2, SH2B3, SH2D1A, SH2D1B, SH2D2A, SIT1, SKAP1, SLA, SLAMF1, SLAMF7, SLAMF8, SLC12A2, SLC16A3, SLC17A9, SLC20A1, SLC2A14, SLC32A1, SLC40A1, SLC46A2, SLC4A7, SLC7A11, SLITRK4, SMO, SMPD3, SNAI3, SNX10, SOCS1, SOCS2, SOCS3, SOSTDC1, SP5, SP6, SPI1, SPIB, SPP1, SPTLC3, SRGN, SSC5D, ST6GAL1, ST8SIA4, STAC2, STAT1, STEAP1, STEAP1B, STEAP4, STING1, STK17B, SUSD3, SYNPO, SYNPO2, SYPL2, TACC2, TAP1, TASL, TBC1D10C, TCL1A, TDO2, TFCP2L1, TFEC, TG, TGM2, THEM5, THEMIS, THEMIS2, THRSP, THY1, TIFAB, TIMP1, TIMP3, TIPE2, TLR1, TM7SF2, TMEM213, TMEM63C, TMEM91, TMPRSS4, TMSB10, TMT1A, TNC, TNF, TNFAIP6, TNFRSF11B, TNFRSF12A, TNFRSF4, TNFRSF6B, TNFRSF8, TNFRSF9, TNFSF14, TRAF1, TRAF3IP3, TRAT1, TRIB1, TRIL, TRIM15, TRIM2, TRPV2, TSPAN6, TSPAN8, TTYH1, TUBB3, TUBB6, TUFT1, TYR, UAP1, UBD, UCP2, UGT2A1, UPP1, VAV1, VAV3, VCAM1, VIPR1, VTCN1, WARS1, XCL1, XG, XKRX, ZAP70, ZBED3, ZBTB16, ZG16B, ZNF366
Column: pnas.2009192117.sd01.txt--ENSEMBL

Genes (218): AADAC, AADACL2, ADAM8, ADAMTS8, ADH1C, ALOX12, ALOX15, ANGPTL4, ANLN, ANXA9, ARG1, ASPM, ASPRV1, BATF, BATF3, BIRC3, BIRC5, BLMH, BPIFC, BUB1B, CALML5, CAPN14, CCL17, CCL19, CCL2, CCL3, CCL5, CCL8, CCNA2, CCNB1, CCNB2, CCR1, CCR5, CD1A, CD1B, CD1C, CD3D, CD40LG, CD5, CD53, CD69, CD8B, CDC20, CDCA2, CDCA5, CDCA8, CDK1, CHI3L2, CHP2, CISH, CLEC4A, CNFN, CST7, CXCL1, CXCL10, CXCL11, CXCL9, CXCR6, CYP4Z1, CYSRT1, CYTIP, DEFB4A, DGAT2L6, DLGAP5, DNASE1L2, DSC1, DUOX2, EDN2, ELOVL4, EXOC3L4, FABP5, FDCSP, FGFBP1, FLG, FLG2, FPR1, GBP1, GBP4, GBP5, GDPD3, GNLY, GPR171, GPR183, GPR65, GPR68, GZMA, GZMB, GZMH, GZMK, H1-1, H1-5, H3C15, H3C2, HAPLN3, HJURP, HMMR, HOPX, HS3ST1, ICAM1, ICOS, IGFL3, IL13, IL19, IL1B, IL20, IL2RA, IL2RB, IL2RG, IL3, IL32, IL36G, IL37, IL4, IL4I1, IL6, IL7R, IRF1, ITK, KIF11, KIF20A, KIF23, KIF2C, KRT1, KRT10, KRT13, KRT15, KRT25, KRT27, KRT31, KRT32, KRT74, KRT78, KRT80, KRTDAP, LAG3, LCK, LCP1, LIPM, LIPN, LTB, LTF, LY6G6C, LYPD1, LYPD2, MMP12, MND1, NDC80, NFE2, NKG7, NMU, NUSAP1, OIP5, OSM, P2RY6, PBK, PKMYT1, PLA2G4D, PLAT, PPP1R3C, PRC1, PRSS53, PSAT1, PTTG1, PTTG2, PTX3, PVRIG, PXMP4, RASGRP1, RDH12, RGS1, RGS16, RHOH, RNF144B, RRM2, S100A2, S1PR4, SAMD9L, SAMSN1, SECTM1, SELE, SH2D2A, SLA, SLAMF1, SLC16A3, SLC39A2, SLC5A1, SLPI, SOCS1, SOCS3, SOD2, SP5, SPC25, SPRR1A, SPRR1B, SRGN, ST6GAL1, SULT2B1, TAP1, THEM5, TIFAB, TK1, TM7SF2, TNC, TNF, TNFAIP2, TNFAIP6, TNFRSF11B, TNFRSF4, TNFRSF6B, TOP2A, TPX2, TRIM15, TTK, TYMS, UAP1, UBE2C, WFDC12, XCL1
Column: pnas.2009192117.sd03.txt--SYMBOL

Genes (216): AADAC, AADACL2, ADAM8, ADAMTS8, ADH1C, ALOX12, ALOX15, ANGPTL4, ANLN, ANXA9, ARG1, ASPM, ASPRV1, BATF, BATF3, BIRC3, BIRC5, BLMH, BPIFC, BUB1B, CALML5, CAPN14, CCL17, CCL19, CCL2, CCL3, CCL5, CCL8, CCNA2, CCNB1, CCNB2, CCR1, CCR5, CD1A, CD1B, CD1C, CD3D, CD40LG, CD5, CD53, CD69, CD8B, CDC20, CDCA2, CDCA5, CDCA8, CDK1, CHI3L2, CHP2, CISH, CLEC4A, CNFN, CST7, CXCL1, CXCL10, CXCL11, CXCL9, CXCR6, CYP4Z1, CYSRT1, CYTIP, DEFB4A, DGAT2L6, DLGAP5, DNASE1L2, DSC1, DUOX2, EDN2, ELOVL4, EXOC3L4, FABP5, FDCSP, FGFBP1, FLG, FLG2, FPR1, GBP1, GBP4, GBP5, GDPD3, GNLY, GPR171, GPR183, GPR65, GPR68, GZMA, GZMB, GZMH, GZMK, H1-1, H1-5, H3C15, HAPLN3, HJURP, HMMR, HOPX, HS3ST1, ICAM1, ICOS, IGFL3, IL13, IL19, IL1B, IL20, IL2RA, IL2RB, IL2RG, IL3, IL32, IL36G, IL37, IL4, IL4I1, IL6, IL7R, IRF1, ITK, KIF11, KIF20A, KIF23, KIF2C, KRT1, KRT10, KRT13, KRT15, KRT25, KRT27, KRT31, KRT32, KRT74, KRT78, KRT80, KRTDAP, LAG3, LCK, LCP1, LIPM, LIPN, LTB, LTF, LY6G6C, LYPD1, LYPD2, MMP12, MND1, NDC80, NFE2, NKG7, NMU, NUSAP1, OIP5, OSM, P2RY6, PBK, PKMYT1, PLA2G4D, PLAT, PPP1R3C, PRC1, PRSS53, PSAT1, PTTG1, PTTG2, PTX3, PVRIG, PXMP4, RASGRP1, RDH12, RGS1, RGS16, RHOH, RNF144B, RRM2, S100A2, S1PR4, SAMD9L, SAMSN1, SECTM1, SELE, SH2D2A, SLA, SLAMF1, SLC16A3, SLC39A2, SLC5A1, SLPI, SOCS1, SOCS3, SP5, SPC25, SPRR1A, SPRR1B, SRGN, ST6GAL1, SULT2B1, TAP1, THEM5, TIFAB, TK1, TM7SF2, TNC, TNF, TNFAIP2, TNFAIP6, TNFRSF11B, TNFRSF4, TNFRSF6B, TOP2A, TPX2, TRIM15, TTK, TYMS, UAP1, UBE2C, WFDC12, XCL1
Column: pnas.2009192117.sd03.txt--ENSEMBL

Genes (159): AADAC, ABHD12B, ADAM8, AKR1B10, AKR1B15, ANLN, ASF1B, ASPM, ASPRV1, AURKA, AZGP1, BIRC5, BLM, BTC, BUB1, BUB1B, CA6, CCL18, CCL3, CCNA2, CCNB1, CCNB2, CCR7, CDC20, CDC45, CDCA2, CDCA5, CDCA8, CDK1, CDKN3, CDT1, CENPW, CEP55, CH25H, CHEK1, CHP2, CKS2, CLC, CLEC4G, CXCL1, DCD, DDIAS, DEFB4A, DLGAP5, DTL, EEF2K, ELMOD1, FABP5, FANCI, FCGBP, FCGR2A, FCGR3A, FGFBP1, FLG, FLG2, FOXM1, GINS2, GINS4, GJB2, GPR15LG, GPR183, GZMB, H1-1, H1-5, H3C15, H3C2, H3C4, H3C7, HJURP, HMMR, HSD11B1, IL36G, IL37, IL6, IL7R, KIF11, KIF20A, KIF23, KIF2C, KIFC1, KPLCE, KPRP, KRT16, KRT19, KRT2, KRT6A, KRT6C, KRT77, LCE1B, LCE1C, LCE1E, LCE2A, LCE2B, LCE2C, LCE2D, LCE3B, LCE3D, LCE3E, LCE5A, LCE6A, LMNB1, MAD2L1, MELK, MMP1, MND1, MTFR2, NDC80, NFE2, NUF2, NUSAP1, OASL, OIP5, PBK, PI3, PIP, PKMYT1, PLA2G2A, PLAC8, POC1A, PRC1, PSAPL1, PTTG1, PTTG2, PTX3, RAD51, RAD54L, RRM2, S100A2, S100A7, S100A8, S100A9, S1PR4, SAPCD1, SCGB1D1, SCGB1D2, SCGB2A2, SERPINA12, SERPINB3, SERPINB4, SHCBP1, SPAG5, SPC25, SPP1, SPRR1A, SPRR1B, SPRR2B, TACC3, TCL1A, TK1, TOP2A, TPX2, TTK, TYMS, UBE2C, UBE2T, UGT3A2, UHRF1, WFDC12, ZWINT
Column: pnas.2009192117.sd02.txt--SYMBOL

Genes (159): AADAC, ABHD12B, ADAM8, AKR1B10, AKR1B15, ANLN, ASF1B, ASPM, ASPRV1, AURKA, AZGP1, BIRC5, BLM, BTC, BUB1, BUB1B, CA6, CCL18, CCL3, CCNA2, CCNB1, CCNB2, CCR7, CDC20, CDC45, CDCA2, CDCA5, CDCA8, CDK1, CDKN3, CDT1, CENPW, CEP55, CH25H, CHEK1, CHP2, CKS2, CLC, CLEC4G, CXCL1, DCD, DDIAS, DEFB4A, DLGAP5, DTL, EEF2K, ELMOD1, FABP5, FANCI, FCGBP, FCGR2A, FCGR3A, FGFBP1, FLG, FLG2, FOXM1, GINS2, GINS4, GJB2, GPR15LG, GPR183, GZMB, H1-1, H1-5, H3C15, H3C4, H3C7, HJURP, HMMR, HSD11B1, IL36G, IL37, IL6, IL7R, KIF11, KIF20A, KIF23, KIF2C, KIFC1, KPLCE, KPRP, KRT16, KRT19, KRT2, KRT6A, KRT6C, KRT77, LCE1B, LCE1C, LCE1E, LCE2A, LCE2B, LCE2C, LCE2D, LCE3B, LCE3D, LCE3E, LCE5A, LCE6A, LMNB1, LORICRIN, MAD2L1, MELK, MMP1, MND1, MTFR2, NDC80, NFE2, NUF2, NUSAP1, OASL, OIP5, PBK, PI3, PIP, PKMYT1, PLA2G2A, PLAC8, POC1A, PRC1, PSAPL1, PTTG1, PTTG2, PTX3, RAD51, RAD54L, RRM2, S100A2, S100A7, S100A8, S100A9, S1PR4, SAPCD1, SCGB1D1, SCGB1D2, SCGB2A2, SERPINA12, SERPINB3, SERPINB4, SHCBP1, SPAG5, SPC25, SPP1, SPRR1A, SPRR1B, SPRR2B, TACC3, TCL1A, TK1, TOP2A, TPX2, TTK, TYMS, UBE2C, UBE2T, UGT3A2, UHRF1, WFDC12, ZWINT
Column: pnas.2009192117.sd02.txt--ENSEMBL

Paper: PMC7776829
